Paper: PMC7760788
Source: Rummagene, which extracts columns of genes from supplementary tables. Genes are given as human symbols even where the study used another organism, and not in the table's order.

Column: jcm-09-03793.nxml--Unnamed_0
Caption: of the results of meta-analyses investigating inflammatory markers observed in depression is presented in **Table 2**  Summary of inflammatory markers in depression according to meta-analyses performed throughout the years (left to right). Abbreviations: D—downregulated; U—upregulated;-—unchanged; CCL2—chemokine ligand 2; CRP—C-reactive protein; IL-1β—interleukin-1β; IL-3—interleukin-3; IL-4—interleukin-4; IL-6—interleukin-6; IL-10—interleukin-10; IL-12—interleukin-12; IL-13—interleukin-13; IL-18—interleukin-18; IL-1RA—interleukin-1 receptor antagonistIL-6CRPTNF-αsIL-2RIL-1βIL-1RAIL-10IL-12IL-13IL-18TNF-R2CCL2IL-3IL-4INF-γ
Genes (9): CCL2 CRP IL10 IL13 IL18 IL3 IL4 IL6 TNFRSF1B
